Source: Rummagene, which extracts columns of genes from supplementary tables. Genes are given as human symbols even where the study used another organism, and not in the table's order.

Genes (11): MT1A HS3ST2 MOS PENK ADCYAP1 HOXA11 SOX1 HOXA9 EYA4 ST6GAL1 HTR1B
Column: 1471-2407-14-353-S1.xlsx-Table_S1-Unnamed_4
Caption: was approved by the Institutional Review Board of the University of California San Francisco (H7867-239**1**)  Additional file 1: Table S1Comparison of methylation levels in 3q8pq20 cancers vs. non-3q8pq20 cancers + normals (data from NCBI GEO, GSE20939 and GSE20742). Table S2. Methylation status of HOXA9 in oral cancers  Click here for file

Paper: PMC4045880
